Paper: PMC2848881
Source: Rummagene, which extracts columns of genes from supplementary tables. Genes are given as human symbols even where the study used another organism, and not in the table's order.

Column: v1.xml-Table_2-Gene; v1.xml-Table_3-Gene; v1.xml-Table_4-Gene; v1.xml-Table_5-Gene
Genes (9): CCND2, TWIST1, HOXA9, RARB, RASSF1, CDKN2A, SFRP1, GSTP1, APC
